Gene lists read by software from the paper's tables and supplementary files (Rummagene). Names were converted to human gene symbols, whatever the organism studied; row order is not kept.

Genes (18): BTRC DICER1 RNF38 NDRG1 ATM NKIRAS2 BID TP53INP1 SH2B3 BIRC6 PAK2 TOMM22 BBC3 DKK1 ARID2 INTS6 PTEN PDLIM7
Column: pathogens-09-00353.nxml--BART_Target
Caption: regulation of the virus latency through coordination of cellular and viral signaling pathways [49,57,58] (**Table 1**)  Targets of BART miRNAs and processes affected by their interactions in carcinoma cellsPTENα1subunit AMPKLMP1DICE1CASZ1aBIDPUMAp53ATMLOC353103 RNAOCT1DicerRNF38ARID2E CADBTRCDKK1trFOXP1NKIRAS2BRUCECRBBPSH2B3TOMM22PAK2TP53INP1NDRG1

Paper: PMC7281681
